Paper: PMC3798973
Gene lists read by software from the paper's tables and supplementary files (Rummagene). Names were converted to human gene symbols, whatever the organism studied; row order is not kept.

Column: bjc2013578a.nxml--Unnamed_1
Caption: 55 of which were >10-fold upregulated in OS and, finally, 43 proteins were abundant (**Table 1**)  Top list of upregulated cell surface proteins on OSGene symbolEPHA2NCAM1ITGA4ITGA6ODZ3EPHB2BCAMIGF1RITGB4LRRC15TMEM2AXLEPHB4CD70CXADRODZ2PTPRJPLXND1FAT1ADAM10SUSD5DCBLD1SLC4A7CNNM4SCARB1SDC4PLAURCNNM3INSRSLC5A6FAT4SLC39A10APPLDLRSDC1PCDH7ABHD12SLC7A1SLC7A11SLC29A1G3BP1FZD7PVRL2
Genes (42): SLC5A6, CNNM4, EPHB2, CD70, ITGA6, INSR, DCBLD1, EPHB4, G3BP1, EPHA2, BCAM, SCARB1, LDLR, SLC4A7, TENM2, PCDH7, SLC29A1, SLC7A11, CXADR, SUSD5, NECTIN2, IGF1R, ITGA4, SLC7A1, ITGB4, FAT4, PLAUR, ADAM10, SDC1, ABHD12, APP, SLC39A10, LRRC15, PLXND1, PTPRJ, CNNM3, FZD7, SDC4, CEMIP2, AXL, NCAM1, FAT1

Column: bjc2013578x6.xls-Blad1-Unnamed_2
Caption: Click here for additional data file
Genes (117): TNFRSF10A, PLAUR, INSR, GNAS, EPHA2, TPBG, SLC31A1, FAT4, SUSD5, PCDHB5, BCAM, SLC7A1, SEMA4B, IL10RB, PLXND1, PACC1, ITGB4, CD58, LDLR, CADM1, EZR, FZD7, SLC39A10, LANCL2, ULBP3, ADAM10, HLA-A, SLC7A11, MET, EPCAM, ITGA6, PCDHB2, ERBIN, ICOSLG, APMAP, SLC1A4, ATP1B1, ITGA4, SLC27A4, EPHB4, HSD17B7, PTPRJ, APP, FAM171A1, CNNM3, ATRN, NHERF2, CD70, SORT1, EPHA5, ADGRG1, PTK7, EFNB2, FGFR1, SCARB1, CLPTM1L, F3, NECTIN3, AMIGO2, NECTIN2, BTN2A1, SLC5A6, GLIPR1, SLC16A1, LRP6, G3BP1, TMEM132A, ADAM9, NECTIN1, ROBO1, EPHB2, CIP2A, FGFR2, SDC4, SLC29A1, ABHD12, IGSF3, CNNM2, ULBP2, FAT1, CCDC47, AXL, LRRC15, GPHN, SLC1A5, TSPAN9, SDC1, DCBLD1, SLC39A6, TENM2, SLC1A3, CNNM4, PLXNA1, CD55, EFNA5, SLC6A6, SLC4A7, CD274, CDH2, LTBR, IFNGR1, ERBB2, HLA-B, EFNB3, NCAM1, QSOX2, ROR2, ECE1, CEMIP2, SEMA4C, IGF1R, CADM4, IL1RAP, NRP1, CXADR, PCDH7, PODXL
